Paper: PMC9198950
Gene lists read by software from the paper's tables and supplementary files (Rummagene). Names were converted to human gene symbols, whatever the organism studied; row order is not kept.

Column: supplemental_dataset_s1_ioac048.xlsx-Z_-1-Pup_ID4-eGFP_Bright
Caption: and eGFPMid cells, as well as changes in cell viability have been provided in **Supplementary Dataset S1**  Click here for additional data file
Genes (40): HIC1 ZSCAN2 RXRA RAD54L2 USF2 MEF2D HSF1 RSF1 PHOX2B SRCAP TUB ELL3 CDX1 GCDH SIX5 CASKIN1 TAF4 FOXP3 PHB2 CHD4 SSBP3 ST18 HOXD8 SEPTIN10 MAFA GATA4 SMARCA5 FOXC1 POLR3E TAF5L GTF2B SMAD3 GBX1 TGIF2 LDB1 IRF1 HOXC10 MEIS1 RBPJL MYCBP

Column: supplemental_dataset_s1_ioac048.xlsx-Z_-1-Adult_ID4-eGFP_Bright
Caption: and eGFPMid cells, as well as changes in cell viability have been provided in **Supplementary Dataset S1**  Click here for additional data file
Genes (80): ASB10 HOXB5 ARID3A CHD4 GTF2H1 CLOCK RFX3 TCF15 ANKRA2 HESX1 EGR4 TCF12 UBTF NCOR2 RXRB GTF2B SUPT6H SRCAP HOXA9 PAX4 CUX2 ESR1 IRF1 NEUROG1 NRF1 HOXA3 BATF ASCC1 DDX5 TBX21 HIC1 MED15 CERS4 POLR3E SSBP3 MNX1 LDB1 HMGA1 ZFP36L1 SUV39H2 EGR2 KLF9 ZSCAN2 NRL CREB1 FEM1A RUNX3 LHX6 GCM1 TCF7L2 POLD3 TCF20 ESRRA GABPB1 TCF3 TFB2M TRIM28 TSHZ1 MED12 FOXD1 SOX17 SREBF1 IRF2 KLF1 HMG20B FOXQ1 ASH1L AFF3 TCF21 CDX2 HEY1 PTGES2 ELF3 GATA4 CDX1 BCL6 GFI1B SIAH2 HOXC12 MLXIPL

Column: supplemental_dataset_s1_ioac048.xlsx-Z_-1-Pup_MFI
Caption: and eGFPMid cells, as well as changes in cell viability have been provided in **Supplementary Dataset S1**  Click here for additional data file
Genes (23): FOXC1 MXD4 HIC1 ZFP42 ZFPM1 FOXM1 HMGA1 MYF5 ETS1 HOXA3 CITED1 ZSCAN2 SRCAP CASKIN1 DMRT1 RBPJL SMARCA5 RB1 MTA2 HHEX POU2AF1 CREBBP GCM1

Column: supplemental_dataset_s1_ioac048.xlsx-Z_-1-Adult_MFI
Caption: and eGFPMid cells, as well as changes in cell viability have been provided in **Supplementary Dataset S1**  Click here for additional data file
Genes (55): ZNF423 RB1 ESRRA EMX2 ELOB CITED1 CUX2 TLX3 CREBBP ERG ELF3 HOXA3 GCM1 GLIS3 ZBTB48 EP300 GATA6 ACAP3 BCL11A FOXO1 EGR4 TRIM16 NCOR2 REXO1 TFB2M CITED4 HDAC10 MEF2D TCF12 POU2AF1 POLR3E SRCAP SP7 TBXT HEY2 MED12 ELOC ESR1 GAS7 YWHAH HES1 ZFP91 HES7 DMRT1 ZSCAN2 DTX1 PDLIM1 SCMH1 PSMC3 FLI1 ZBTB7B TGIF2 CHD4 GATA4 SMARCA5

Column: supplemental_dataset_s1_ioac048.xlsx-Z_1-Pup_ID4-eGFP_Bright
Caption: and eGFPMid cells, as well as changes in cell viability have been provided in **Supplementary Dataset S1**  Click here for additional data file
Genes (76): BARHL2 NR0B1 BAZ1B TFDP1 LHX3 BTF3 LMO1 EGR1 TBX3 ASB1 RLF CERS2 ALX3 CREB1 ETV5 SNAPC2 ANKRD49 ESX1 ASAP1 RBFOX2 DAXX SMARCA4 PML IRF2BP2 GABPB2 MYBBP1A PIAS1 SOX15 NR3C2 KAT2B ID4 DLX1 EHF NCOA2 TRERF1 LMX1A SSBP4 NR1I3 MED21 E2F6 HMGB2 KLF10 TIAL1 MTA1 EBF1 STAT2 ZFP57 GATA1 CRY1 DLX5 SCML2 ING1 TARDBP NEUROD2 CUX1 PAX6 DNMT1 HOXC13 NFATC2 MTF1 NAB1 SIX2 RARB BRDT PBX4 HMGN5 NR2C2 TOB1 CTBP2 ASB10 BARX2 ETV1 KLF2 OTX1 PHB1 ATF7IP

Column: supplemental_dataset_s1_ioac048.xlsx-Z_1-Adult_ID4-eGFP_Bright
Caption: and eGFPMid cells, as well as changes in cell viability have been provided in **Supplementary Dataset S1**  Click here for additional data file
Genes (99): MYC RNF14 IRF3 THRAP3 FOXO4 MEN1 EHF ASB1 NCOA6 ABTB1 DNTTIP1 MYB MAFK SATB2 DNMT1 EHMT1 UNCX PBX4 CNOT8 CNBP GSC TIAL1 KCNIP3 SCML2 ZFPM1 YY1 TP53 LZTR1 MAX ASB8 KLF10 MESP2 SMARCD2 PUS1 MBD2 NR2C2 TADA2A CDYL ASB12 HDAC8 YBX1 LMO1 ATF7IP PGRMC2 FOXD2 E2F7 MYNN SSBP4 ERF L3MBTL2 MED30 MTF1 BCOR MAF TFDP1 PIAS1 LZTS1 TAX1BP3 ARID2 MEIS1 PHB1 TARDBP RARB ZNF219 FOXN3 TBX18 STAT2 TRIM24 MEF2B TOB1 NOTCH2 RIPK4 CDKN2B RLF MECP2 EBF1 ETV5 MAZ TLX1 FOXK1 ASCL1 PAX6 ALYREF BHLHA15 ISL1 STON1-GTF2A1L JDP2 GTF2F2 ATRX PHF5A MBD1 DAXX CREB3L4 MDM2 NR1H3 HIVEP1 BTF3 PML NR1I3

Column: supplemental_dataset_s1_ioac048.xlsx-Z_1-Pup_MFI
Caption: and eGFPMid cells, as well as changes in cell viability have been provided in **Supplementary Dataset S1**  Click here for additional data file
Genes (73): RELB IRF9 HOXC13 E2F7 ACTN2 LMX1A KLF4 PBXIP1 ID4 IRX5 SIX2 SIAH2 TRERF1 NFIL3 NFYA PBX1 TCF15 RARG MED1 FOS FLI1 RING1 ZFHX3 UHRF1 POU4F1 MAZ NR0B1 GMEB2 NKX2-3 AR ATF4 BMI1 KLF12 HMGN5 POU3F3 IRF2BP2 NEUROD1 EHF NCOA3 MYBBP1A POU2F1 TBX3 NFE2L2 POU5F1 ATF7IP L3MBTL2 CLP1 ETV5 SQSTM1 SOX6 PITX1 HLTF SMARCA4 ADNP RNF4 PML FBXW7 RNF2 NFIA BTF3 LCOR TADA2A NKX6-1 STAT5A RBM39 TAF3 ZBTB16 TCF3 SKIL FOXP3 FOXL1 RXRA IGHMBP2

Column: supplemental_dataset_s1_ioac048.xlsx-Z_1-Adult_MFI
Caption: and eGFPMid cells, as well as changes in cell viability have been provided in **Supplementary Dataset S1**  Click here for additional data file
Genes (97): MYB ID4 EHMT1 MAZ FOXO4 MEIS1 HLTF MYT1L SMAD6 PIAS3 TRERF1 MECOM MEOX2 TFDP1 ASB1 ONECUT3 NFE2L3 DMRTA1 FOXN3 SP2 PAX6 KHDRBS1 MAF TCEA1 NKX2-3 UTF1 TP53 MEF2B NR1H3 MAFG PHB1 TARDBP ANKRD26 TBX18 TOB1 ATF7IP MECP2 STAT2 KANK2 ARID5B ARID4A TRIP13 CERS5 POU4F2 NR2C2 ZNF628 ALYREF MEF2A NPAS1 RNF2 PGRMC2 SSBP2 SMAD2 ZNF219 RFX1 TRIM24 NKX3-1 FOXK1 DDX54 HOXC13 MAFK NOTCH2 MED6 MRTFB ELF4 PROX1 SATB2 PAX3 ZBTB16 PRDM16 HDAC9 REL MAX DMRT3 STON1-GTF2A1L MTF1 PUS1 DMRTA2 PPARA ETV5 BTF3 AHCTF1 KLF3 KDM4A CERS6 CNOT8 CIC NKX6-1 MED30 BMI1 THRAP3 HOMEZ SQSTM1 ASCL1 TRIM32 MNT MLLT6

Column: supplemental_dataset_s1_ioac048.xlsx-ΔZ_pup_v_adult-Unnamed_1
Caption: and eGFPMid cells, as well as changes in cell viability have been provided in **Supplementary Dataset S1**  Click here for additional data file
Genes (193): E2F5 ATF1 TBX18 ACAP3 GCM2 SATB2 TCF20 THRB LHX6 HCFC1 ELF3 NR5A1 MYNN MAF AFF3 ZNF219 NFE2L3 ENO1 HMGN5 MTERF1 PIAS2 ESRRG HSF1 FOXQ1 LBX1 KLF12 GBX1 FOXO4 MEF2B HOXD8 POLD3 ETV5 ZEB2 TAX1BP3 TCF21 SOX17 HOXA9 ALYREF MXI1 MYC AR TAF4 ATF7IP ASAP1 MEIS1 CLOCK PGRMC2 STON1-GTF2A1L MNT LHX3 ESR1 GFI1B TBX3 TCF12 CREG1 NCOA2 NAB1 NEUROD2 E2F6 ZFP36L1 CTBP2 CD80 KCNIP3 SMARCA4 TAF15 MAML3 TP53 TBP RIPK4 DLX5 CSRNP1 HMGB2 RFXANK VAV1 ASB10 ATN1 SMYD1 ALX3 YY1 EGR2 CREB3L4 FOXC1 MED13 MLLT1 BRDT MED30 ABTB1 NCOA3 GABPB1 IRF1 MDM2 BCL10 MED12 BATF MED16 GTF2A1 DDX5 TWIST1 SEC14L2 TCF3 BHLHA15 IRX4 EZH2 PTGES2 SMARCD2 MAFK MBD1 INSM2 MBD2 SMARCC1 KEAP1 MEN1 PBX2 DLX1 PHF5A BARX2 CBL BCL6 HOXC13 CDYL TBX21 TGIF2 EHMT2 EPC1 NR1H3 NOTCH2 GTF2F2 L3MBTL2 HTATIP2 MEF2A TAF1B MAFA HEY1 NR0B1 NFATC2 SNAPC2 EGR1 RLF HDAC9 KLF1 GATA1 MAFG MESP2 LMX1A NFIX FOXD2 DDIT3 CNOT8 EOMES ZFPM2 MYB ELL ANKRD49 BCL3 UNCX NFE2 FOXA3 UBN1 ETS2 EHMT1 ASB2 SLC4A10 FOXM1 NFE2L1 FOXN4 NR4A1 MYBBP1A ASB8 IRF2BP1 ASB15 MNX1 ANKRA2 GABPB2 YBX1 EMX1 NAB2 UGP2 NKX1-2 ASB12 TAF9B MEIS3 CUX2 CELF3 SOX15 DMRTC2 ATF6 CNBP MAZ NUPR1 HIVEP1 ESX1 FEM1B PUS1

Column: supplemental_dataset_s1_ioac048.xlsx-ΔZ_pup_v_adult-Unnamed_4
Caption: and eGFPMid cells, as well as changes in cell viability have been provided in **Supplementary Dataset S1**  Click here for additional data file
Genes (196): SHANK3 ANKRD26 TCEAL1 MAFK ONECUT3 TBX3 TCF15 NFIL3 HDAC9 GATA4 TAF1C TRIM24 EHMT1 RFX3 FOXP3 MSX2 PKNOX1 HDAC1 MECP2 FOXD2 MLXIPL MED30 VAX2 MXD4 MAF NR1H4 PML NR0B1 NR2C2 TULP4 NANOG ARID5B TRIP13 GABPB2 HMGN5 RAD54L2 RELB PAX7 STAT5A PHOX2B PGRMC2 FOXO4 DLX4 MED26 TTF1 ASB10 SMAD7 MDM2 ACTN2 CYLD MEOX1 VSX1 SOX3 POU4F1 KANK2 NPAS1 TBR1 TAF1A HOXB13 FBXW7 MECOM MYOG FOXD4 SIN3A TAF3 FOS KLF16 BCL6B ASCL1 MRTFB TBX21 SMARCA4 SIX2 MEF2A E2F7 FOXR1 MEIS1 MYT1L NKX6-1 NKX3-1 DMRT3 RNF4 PSMC3 ASB11 SMARCC1 TAF15 ARID4A FOXL1 CRTC1 TP53 ST18 ABTB1 KLF4 SMAD1 MAFG NCOA3 MSC CREG1 PBX1 CLIP2 SMAD6 CLPB PLAG1 DMRTA2 ZFPM1 FOXN3 ZNF219 PROX1 CERS5 LHX8 MED16 NCOR2 NFE2L2 SOX18 SEC14L2 ASH1L RBM39 FOXF2 RIPK4 TBX4 GLIS3 TAF2 SUPT16H PROP1 ANKIB1 GLI1 POU5F1 SP2 ZNF423 SSBP2 FOXK1 PUS1 SIAH2 KHDRBS1 SCML2 TBX18 BHLHA15 ASCL3 TBX5 CASKIN1 THRAP3 MEF2B TLE2 ASB12 KLF13 KCNH8 PAX6 PITX3 MYB RARG SEPTIN10 PITX1 TBXT DDX54 AHCTF1 SKIL ALYREF IRF9 MYF5 STON1-GTF2A1L HOXA9 MEIS3 GTF3C1 TRIM32 SMAD2 TAF1B NFE2L3 IGHMBP2 FOSL2 TCF3 MYBBP1A CNOT8 PHTF1 FOXC1 HHEX AIP UTF1 FOXS1 MXI1 MTF1 MBD1 CIC POU3F3 HDAC10 DMRTC2 HAVCR2 BRCA1 ELK4 IRX5 TBX22 UBA3 SOX6 NFIA HLTF UNCX MEOX2

Column: supplemental_dataset_s1_ioac048.xlsx-Z_scores_replicates_GFP_Bright-; supplemental_dataset_s1_ioac048.xlsx-siRNA_screen_raw_data-
Caption: and eGFPMid cells, as well as changes in cell viability have been provided in **Supplementary Dataset S1**  Click here for additional data file
Genes (1126): PROX1 FOS SMARCD2 TCF21 FOXL2 LHX1 PAX8 ETV4 BAZ2A RFX2 NRARP ELF4 FOXL1 ZNF423 ANKRD1 DNM2 NR2F1 LHX9 PHTF1 PMF1 GTF3C1 GLI3 FANK1 HOXD3 PIAS3 POU4F2 CALR TRPS1 MAP3K10 PAX2 SOX8 GABPB1 NFATC3 RELB ACAP3 REST SOX12 NFATC1 TRIM27 NR0B2 ZFPM2 MXD3 ALX3 UTF1 DCC GATA3 NR1H4 ATM SMARCD3 TEAD4 POLD3 BCL6 SMARCD1 NFKBIL1 BHLHE22 MED13 ASZ1 ATF7IP NRF1 CDX4 ATF2 REXO1 PIAS1 HNF4A ZNF219 TLE4 MYT1 TADA2A HOXB13 ZNF473 MTPN NHLH1 YBX3 NFYC PCGF2 ELF2 TRIM28 EHF RFX3 RNF25 TBR1 IRX2 CRY1 PAX7 ESR2 SOX2 ASCL1 HDAC2 LHX4 RBM14 CNOT7 FEM1B NR2E3 GTF3C5 SOX15 CREB3 MEIS1 TBP SMAD1 RORA GFI1B PBX3 HOXA6 IRF2BP1 LHX5 MUC1 UBN1 TCF7 GTF2A1 PKNOX1 PURA SALL2 ZEB2 MYT1L HHEX NFYA PSMC5 TWIST1 EGR4 CDKN2C SOX6 RNF14 MEF2D FOXO1 HLX GTF2H1 MECP2 RERE ZFPM1 PHF1 TTF1 PDLIM1 NFE2L2 PHF5A FABP4 HDAC10 GMEB2 BARX1 TRIM16 STAT3 GLI2 TCF15 BCL11A SPIB MED16 KHDRBS1 TRIM33 HSF1 OVOL1 BHLHA15 CYLD HOXA10 KAT2B FOSL2 FOXA3 PLAG1 MED30 TBX6 ASAP1 KCNIP3 ASCL2 PAWR PBX2 JMY IRX5 MTF1 E4F1 KLF5 RXRG TBX2 CEBPE TCEA3 ZHX1 TAF5 GATA2 NRIP2 MAZ OLIG1 IGHMBP2 BHLHE41 SSBP3 STAT2 SOX10 MLLT1 CLPB HOXD8 ASB8 PAX3 SPZ1 IRF4 MED14 OTX2 SOX9 SP4 IRF9 MSX2 ELOB SQSTM1 AEBP1 TRPC4 FOXG1 TCEAL1 DLX5 MYBL2 NFKB2 KLF6 ZFX CTBP1 HMG20B CDX1 LMCD1 FOXS1 HOXB6 TRPC3 HNF1B GTF2B BARHL1 HELT LMO1 KAT5 PQBP1 SMAD2 FOXE1 SAP30 JDP2 HLF PTMA GSC2 POU3F3 SMAD9 AHCTF1 TBX1 NKX2-3 HIVEP3 CDKN2A CARM1 MAX EED ZNF148 MYCBP TRIB3 BLZF1 GCDH DMRTC2 MEF2B TRPC5 DNMT1 PRDM1 ZNF628 TFAP4 PIAS2 NKX2-1 FOXC2 HMX3 NOTCH3 KANK2 AHR FOXP1 HMGN5 HOXB5 DDIT3 TAF5L FOXJ2 CXXC1 LZTS1 RSF1 POLR2I SP6 ANKRD6 BCL10 RFX5 CTCF HOXA9 BMI1 THRB YAF2 PHOX2B TAF1B ISL2 NR1I3 AIRE ZNF292 NR6A1 HLTF ZBTB48 GLIS3 YWHAH PAX6 GTF3A DDX20 EOMES GLI1 NFIB NFYB NCOA6 HOXC13 PDX1 HIF1A CLOCK KLF12 DYRK1B HOXB2 BCL3 LCOR ASB3 HOXD1 ERF CDYL EHMT2 PHOX2A LMO4 NOTCH4 NR3C1 ZFP42 DRAP1 ANKEF1 STAT5B CARF NR1D2 SMARCA4 KLF9 STAT5A GTF2I SPI1 NKX2-6 DMRTA2 HOXC6 HOXD9 HMGA1 POU2F3 AIP UBP1 TGIF2 NR2C2 SERTAD3 PTGES2 CNOT8 YAP1 HMG20A L3MBTL2 ATF6 RIPK4 DNTTIP1 HNF1A ZIC2 RFXANK KAT2A BHLHE40 SP3 CERS2 HOXA2 NOBOX RBFOX2 MITF SNCAIP ZIC1 ZFP57 ATN1 ELK4 SOX21 HES7 GATA4 GSC SMARCA1 LMX1B TBX5 LBH BTG2 FOXP4 MNX1 PSMD9 LHX8 SMAD5 FOXD3 MEOX2 GTF2E2 VAV1 EN2 MED15 NFKBIE MTF2 FOXD4 SOX14 ANKRD22 ASB12 LZTR1 POLR3E PSMD10 NR4A3 CAMK4 SRA1 TULP1 TAF15 RUNX3 MEIS3 ELL3 ABT1 BACH1 SMARCA2 IRF7 SNAI3 MYBL1 OSTF1 ESRRB NFE2 BTG1 GATA6 TAF13 GCM2 PA2G4 ARX TSHZ1 STON1-GTF2A1L SMAD4 SOX18 EID1 SKIL ZEB1 NCOA3 HOXD12 RARB FOXE3 DLX3 NFE2L1 EBF1 HMX2 SIX6 HIC1 ELF5 REL MYC HOXC12 GATA1 DTX1 RAX HIVEP1 KDM5B EGR3 YEATS4 SSBP2 SOX13 MBD2 ZFHX3 JUNB ARID1B ANKRD2 SUPT5H EMX2 IRX4 MXI1 TAF1A NR1I2 EP300 MESP2 RYBP GTF2A2 GLIS1 FOXN4 HDAC1 FOXQ1 FBXW7 CBL HOXA1 SATB2 NRL CEBPB MAFF NKX2-5 BCOR ELF3 CDK7 CASP8AP2 HSF4 NPAS4 IRF1 TAX1BP3 TCEA2 SPDEF ANKRA2 KLF10 BNC1 CRX ENO1 ST18 NUP62 SOX11 POU3F1 SAP30BP RCAN1 HOXC8 E2F7 ASB4 PPARD ANKFY1 TFB2M NOCT POU3F2 SNAPC2 GTF2H2 IRF3 HTR5A CITED1 NKX6-1 POU4F3 RNF141 HOXA7 MRTFA ESR1 GBX1 LHX6 NEUROG1 HES1 KLF16 NKX2-2 POU6F1 TFDP1 HEYL BTF3 KDM4A PML ATF7 HR TUB TBX15 SALL1 CASK MYF6 SIX4 NEUROD2 DDX5 MMS19 MYOD1 TBPL1 MED21 MPL NAB2 SLC4A10 RARA MXD4 TRPV6 BCL6B TEAD1 NR1H2 HOXD11 PLAGL2 HEY2 PRDM16 RAD54L2 POU3F4 DNMT3L ATF4 NR4A2 CLP1 MAFG TLE5 KAT7 AATF NR2E1 RFC1 NKX1-2 CREB3L4 DMRT3 NR2C1 TLX3 MED1 MNT PCGF6 TAF1C AR GSX1 WT1 HNF4G ZFP36L2 INSM2 ASB6 HNRNPAB SREBF2 HIRA HES6 MYOG PFDN1 FOXM1 HOXB9 TBX18 CBX4 MAFK TCFL5 NR1D1 HOXA3 ATF3 VDR ZBTB7A MED6 CREBBP MLXIPL SIRT2 SHPRH IRF6 SERTAD1 CERS4 NAA15 NCOR1 NFE2L3 RB1 MTA1 FLI1 LMX1A E2F4 CCNT1 CELF3 POLR3D GABPA CREB1 PHF12 PURB PBXIP1 DDX54 UNCX MYOCD HOXB8 BMAL2 TAF7 SIM1 SLF1 COPS5 TARDBP HOXB7 TULP4 GAS7 NCOA1 ESX1 SIRT1 SAP18 APEX1 RUVBL2 TRERF1 TLE2 BRCA1 CCNE1 GTF2H4 HAND2 SP7 LHX2 FOXP2 ZKSCAN5 VSX1 ASH2L COPS2 PGR EGR2 GATA5 SRSF2 KLF7 ETV5 FOXP3 OLIG2 CDKN2D TAF11 SRF PITX2 CLIP2 MYB STK16 FOXD2 ELOA FOXC1 FOXD1 NEO1 BHLHE23 HOMEZ DMRTB1 SIX3 EPC1 PHB2 ASB1 HIF3A RELA SIX2 E2F3 MSC TCF7L2 DBP SMAD3 BPNT1 PRDM4 BRDT MBD1 PGRMC2 POU5F1 HCFC1 RXRA BCLAF1 TBX22 ASCL3 TRIP4 TLX2 NFIA ING2 TRANK1 PFDN5 EDF1 NFIC BMAL1 HOXB3 SKP1 IL31RA UBA52 TAF3 HBP1 CBX2 SNAPC4 RFX1 IRF2 TAF6L MGA IRF2BP2 TFB1M FOXO4 SPIC NUPR1 MZF1 RAI14 EMX1 GTF2F2 DNAJB6 SCMH1 CERS5 TRIM32 HSF2 IFI16 TCERG1 PLRG1 HDAC8 FOXN1 CEBPD SEC14L2 DMRT1 FOXJ1 FOXN3 MEF2C IRF5 AEBP2 SIAH2 OTX1 PBX1 MEOX1 PIAS4 NMI SMARCE1 RBPJ NKX3-2 USF2 SREBF1 FOSB CASKIN1 EHMT1 TAF12 RNF2 NFKB1 TBX3 DMRTA1 ZFP37 ELK3 NSD1 TBX20 NOTCH2 FEM1C HDAC5 KLF15 RORC VGLL1 CD80 HIPK3 BARX2 FEM1A ASB9 IRX3 SUPT4H1 KLF4 ATF5 CIITA CDKN2B NKX6-2 RBAK VAX2 DMTF1 ERCC8 NCOR2 ONECUT2 IRX6 CIC MYNN LHX3 TCEA1 FOXH1 PPARGC1A RBPJL SUPT3H UGP2 SP2 NKX3-1 HAVCR2 EYA2 ETS2 SOX7 CREBZF SMYD1 GTF2E1 CSRNP1 GPANK1 CBFB CCNT2 BARD1 USP49 NR5A2 HMX1 ELOC POU2AF1 CDX2 LDB1 KEAP1 ANKRD10 DEAF1 LEF1 SIX5 GABPB2 UBE2V1 ACTN2 NPAS2 KLF1 EVX2 SHANK3 EVX1 GTF2IRD1 NCOA4 NOTCH1 TOB1 TRIM25 TCF20 ASB5 SOX5 HDAC6 UBA3 MEF2A SMARCC1 ECSIT FHL5 ARID5A BATF HESX1 MED17 DLX4 FEV ZFP36L1 TRIM24 GFI1 ANKRD49 EAF1 ZSCAN22 NR3C2 CERS6 ONECUT3 SLC26A3 DEK SIM2 TEF HCLS1 MLLT10 FOXN2 FOXK1 NR5A1 VPS72 TTF2 BRF1 PREB ASB15 TLE1 GPN1 CITED2 MIXL1 PITX1 SUPT6H TLX1 ISL1 E2F1 ATF6B HIVEP2 TBXT ABTB1 RARG BAZ1B PRRX2 YBX1 ATRX POLR1H HDAC3 ETS1 RING1 DMAP1 NFAT5 MLLT6 SUV39H2 SIX1 MSX1 PBX4 PPARGC1B RUNX2 TIAL1 ALX4 PSMC3 FOXF2 TCF3 MEN1 HAND1 AGAP3 NAB1 SATB1 CITED4 RIPK3 RCOR1 LBX1 GCM1 FOXA2 PITX3 ASH1L HOXC5 ABTB3 ING1 GLIS2 SIN3B ASB11 DLX1 VGLL2 RORB TBX4 LITAF ATOH1 NR4A1 TAF10 VAX1 TDP2 GBX2 CREB3L1 PTF1A E2F2 MLX SMAD6 FOXB1 SOX17 ZBTB7B SUPT16H RXRB ETV6 STAT1 SUFU TEAD2 HIPK1 SLC30A9 SOX3 PAX9 SIN3A DBX2 DLX2 TBX19 DAXX CUX2 PTTG1 UHRF1 KLF3 ETV1 ELL SS18L1 SSBP4 INVS FOXA1 RNF4 TFEC TADA3 TSG101 E2F5 POU2F1 ASB10 ARNT2 EZH2 MED4 DBX1 ELF1 TCF4 ESRRG GSX2 YY1 MED24 PRRX1 GTF3C4 FOXI1 TCF19 SHOX2 HOXA13 ATF1 HOXA5 GMEB1 FUS SMARCA5 RFXAP ALYREF NANOG ABL1 LDB2 NR2F6 POU4F1 SPEN ARID1A LSR NEUROD1 HOXD10 PAX1 POU2F2 HOXB4 VSX2 MED26 TFAM HOXD13 MED23 ZHX3 ATP6V0A1 BRCA2 AFF3 SNAPC5 PUS1 E2F6 HDAC11 NPAS1 BRF2 UBE2K TAF4 HNRNPD ILF3 MTA2 MAML1 MED27 SRY MAFA MRTFB ARID5B KLF13 RBM39 MYBBP1A HOXA11 HSBP1 OTP NACA ZHX2 CTBP2 HOXA4 ILF2 CNBP CUX1 ARID3A CCNH NFATC4 THRA SMAD7 DR1 NFATC2 NME2 HTATIP2 RUVBL1 SOX1 PPP1R16B ZFP36 PHB1 JUN SOX30 NFKBIB PAX5 HEY1 PAX4 PROP1 EGR1 ZDHHC13 MYEF2 HOXD4 TSC22D1 TAF6 NFIL3 SERTAD2 THRAP3 IRX1 CEBPA UBTF HOXC10 ARID2 TRIP13 MDM2 EN1 TGFB1I1 CHD4 SCML2 TFEB NR2F2 KCNH8 ELK1 NFX1 KLF2 NFIX DACH1 NR0B1 ASB2 MAGED1 MYF5 HOXB1 TEAD3 SOX4 JARID2 MAML3 DMRT2 BRD2 MECOM BRWD1 ONECUT1 MED12 ARID4A HOXC4 PCBD1 ZSCAN2 TMEM121B

Column: supplemental_dataset_s1_ioac048.xlsx-Z_scores_replicates_MFI-; supplemental_dataset_s1_ioac048.xlsx-siRNA_screen_raw_data_2-
Caption: and eGFPMid cells, as well as changes in cell viability have been provided in **Supplementary Dataset S1**  Click here for additional data file
Genes (1125): MYBBP1A KANK2 TRPC3 HSBP1 CASKIN1 NKX1-2 SAP30 PTGES2 PDX1 TGFB1I1 MSC ETV4 TCF7 MYF5 PLRG1 POLR1H RORA CCNE1 TSC22D1 GSX1 HOXA9 HOXC5 THRA STAT1 HOXB8 HNF1B SOX15 MTF1 MNX1 PIAS4 DLX1 VDR HOXA6 NEUROG1 EAF1 KLF1 GABPB2 CBL HMX3 FOXN3 ZNF292 SIX3 KAT2A NEUROD1 POU2F1 PSMC5 AGAP3 RBPJ SIX2 VSX2 ZNF628 ASCL3 NOTCH3 GLIS1 ATF1 TAF1C HMG20B ARID5B RORB SOX12 ESX1 TRIP13 TLE2 TEAD4 MYNN NFYA SMARCA5 RNF25 EOMES GATA2 LHX5 TBPL1 HOXD4 CBX2 NPAS2 VSX1 ZIC1 HNF4G CUX1 GTF2H1 LHX9 HMGA1 SATB1 PROX1 EGR1 CNOT8 PBX3 NPAS1 RELA IRX6 FEM1C HOXD10 IRF6 BCLAF1 NFATC1 ZFX CCNH NEUROD2 BCL3 DBX1 PHB2 HOXD8 CDYL ATRX STK16 ATF4 FOXN2 PITX1 GFI1B ZBTB7A NRIP2 FEM1B UBTF CIC DMRTA2 NCOA3 RIPK4 NAB2 ETS2 BTF3 GAS7 KHDRBS1 GMEB2 ASCL1 TFDP1 SNAPC5 MEIS1 JMY MTA1 HCLS1 TADA3 NFKBIL1 HOXB7 UBN1 UBA52 EID1 GABPA MAGED1 ZIC2 SUPT6H RNF14 ESRRG IRX2 PRRX1 BAZ2A ASB4 MSX1 NFATC4 NOTCH2 FOXH1 HBP1 HDAC3 POU2F3 POU4F2 NR2E1 GTF2A1 SP3 ONECUT1 THRAP3 AHR LHX1 KAT5 ING1 MEF2D IFI16 MXD3 SMAD3 KAT2B HES6 CEBPE SRY SIM2 NR5A2 ANKRD22 NFE2L3 MED14 TRIM16 COPS2 RELB ASCL2 AEBP1 PKNOX1 GABPB1 GLI2 MYB EGR2 ZNF148 HDAC10 NFIB NR2F6 SMAD5 MGA NR2F2 MYC KLF7 LHX4 TOB1 ATF7IP MEOX1 TAF11 NKX2-2 MAML1 MLLT10 SCMH1 CARM1 BARX1 RFX3 EGR4 SPZ1 JDP2 USF2 IRF1 DMAP1 HMX2 NEO1 MAFG UTF1 FUS REL CARF SNAPC4 GSC ELK3 DACH1 E2F7 POLR3E FOXC2 MYBL2 PBXIP1 SOX11 IRX1 NFIA SIN3A WT1 RSF1 NOTCH4 SOX17 SERTAD3 SERTAD2 PA2G4 BHLHE40 TCF20 TBX22 ONECUT2 ERCC8 UGP2 BHLHE22 VGLL2 TRIB3 L3MBTL2 MYOD1 YY1 EMX1 TRIM28 BTG1 EVX2 PML TAF5 TRIM33 NR5A1 CIITA ACAP3 FOXQ1 MED24 POU4F3 HMGN5 NCOA4 HIF3A SMARCD3 EPC1 CEBPD IRF5 TMEM121B SP6 GTF3C5 RNF4 NKX3-1 DLX5 DMRT1 LMCD1 ASB2 ALYREF SSBP3 FOXD4 MAX ATF5 RAI14 HCFC1 MAZ CREB3L4 NR0B1 CTBP2 GTF3A TEAD1 GATA5 NR6A1 ATP6V0A1 NFKBIB BMAL2 HDAC6 NR2F1 CNOT7 TBX4 IRF2 TRIM24 PPARD ZFP36 MED16 PIAS3 BCL6 NR1I2 LZTS1 RNF2 PHOX2B FLI1 FOSB PLAGL2 SPIC HDAC1 HIVEP3 TLE1 E2F1 DLX4 LHX3 PBX4 HSF2 NKX6-1 TRIM32 HOXB5 CDKN2B PREB STON1-GTF2A1L TBX15 ANKRD1 POU2AF1 KLF5 LCOR GTF2B LMO1 EN2 TEF PHF1 MYEF2 ESR1 MED21 CAMK4 FEM1A CNBP HIF1A TBP BRCA2 HOXB4 MLXIPL RB1 LBX1 NFIL3 HOXC6 DDX5 SMARCC1 CITED2 EN1 DYRK1B PGRMC2 NFKB1 MAP3K10 BARX2 ARID1B ZFP57 TTF2 ASZ1 HOXC4 MEIS3 MED30 TFAP4 SOX1 HMG20A REXO1 SREBF2 HOXA3 ANKFY1 CDX2 TCF19 FOXA2 SS18L1 PTF1A NKX2-5 HSF1 CDX4 APEX1 E4F1 GLI3 FOXG1 NFE2L2 TAF6 NR4A1 NKX2-3 NFE2 SMAD9 COPS5 DNAJB6 HOXD1 TCERG1 MED15 UNCX NFYC CBFB ONECUT3 NKX6-2 NCOA1 RFX1 ZEB1 MED1 NR2E3 EBF1 REST FOXD1 MBD2 ZFPM1 TAF6L PTMA FOXE1 SMARCE1 DMRTB1 AIRE SCML2 ANKRA2 RFC1 BRCA1 GATA1 SMYD1 ESRRB NFIX HES7 FOXI1 FOXN4 NFKBIE STAT3 SUPT5H NKX2-6 PSMD10 POU6F1 HDAC11 PAX6 NR1D2 GTF2H4 LDB2 CBX4 CRY1 TSHZ1 HHEX TLX3 DLX2 FOXS1 SPDEF PRDM4 MMS19 SOX30 MECP2 ABTB3 MYF6 HOXA4 DR1 LEF1 FOXN1 ANKRD2 SPEN CREB3 PROP1 MXD4 FOXC1 EHMT2 RXRG TULP4 TBX2 NAA15 MRTFB ZHX3 SKP1 ELK1 NPAS4 GTF3C1 RNF141 RING1 PRDM1 OLIG1 INVS PCGF6 MDM2 TCEA1 BCOR GSX2 PAWR NMI HOXB6 ZDHHC13 DTX1 SMAD7 KCNIP3 TRIP4 ABT1 NR1H4 YWHAH RXRB CALR FOS E2F5 CHD4 NOCT AFF3 FOXA3 ELF3 CLOCK DNMT1 PCGF2 ELK4 CSRNP1 FOXP1 KLF4 OSTF1 TCF4 PITX3 NSD1 EMX2 UBP1 TRPC4 YBX3 ALX4 NUPR1 RCAN1 TIAL1 TLE4 MED12 NUP62 TAF3 IRF4 PSMC3 FOXE3 ZFP37 ASB9 MZF1 BRD2 ETV6 IGHMBP2 ZSCAN2 KDM5B ELL3 BARD1 MYOCD ARID2 POU3F2 ZNF423 FOXK1 CDKN2D ASH1L SIRT2 TLX2 VAV1 BMI1 E2F2 LHX6 GTF2H2 CLP1 NR2C2 HOXB1 HAVCR2 PGR GTF2IRD1 HOXA11 RIPK3 FANK1 FABP4 HOXB3 FOXJ1 MYBL1 IRF7 CREBBP SP4 CDKN2C SUPT16H CDKN2A SMAD2 SLF1 ZEB2 POU5F1 SIM1 KLF10 NR3C1 HR ING2 SOX13 HOXB2 PAX2 ZNF219 TBXT TAX1BP3 HOXB9 FOXD3 JUNB FOSL2 OTX1 CREB1 RYBP HLTF PHF5A SUFU AATF FHL5 RAX PAX1 SKIL DDIT3 SMAD6 MEF2B SOX2 DMRT3 DRAP1 SIX5 POU2F2 MTPN POLD3 KEAP1 HNRNPD SERTAD1 MED23 ZFHX3 GLIS3 FOXP3 SIAH2 SMAD4 SPIB ENO1 ZHX2 MUC1 PHF12 SRA1 KLF9 BCL11A GBX2 NFYB ELF5 GBX1 RBFOX2 ZBTB7B NRF1 NFIC MED27 ASAP1 ILF2 BCL10 ANKRD10 ZHX1 HOXD11 PHB1 MTA2 CERS6 NCOA6 GLI1 RAD54L2 UHRF1 NHLH1 PAX8 KLF13 ELF2 ELL PPP1R16B GLIS2 DMRTC2 HIRA ANKRD49 KDM4A LMO4 GTF2E1 SHOX2 NR3C2 NRL HOXA7 TCF3 ETV1 PIAS1 ASB5 MNT NME2 TULP1 CD80 SNCAIP PFDN1 ACTN2 SATB2 TUB CTCF PAX3 PPARGC1B SIX4 SOX14 TRPS1 SREBF1 CDX1 RARA CERS2 ANKEF1 PAX5 IRF2BP2 CITED1 IRF3 EHMT1 FOXA1 HOXD13 PMF1 SMARCD1 BHLHE23 TCEAL1 ASB3 SLC30A9 BHLHE41 TEAD3 PTTG1 BCL6B PFDN5 HIPK3 PAX9 SOX9 EGR3 GMEB1 CELF3 ATF6 EED CUX2 MED17 KLF3 ILF3 TRANK1 BPNT1 PCBD1 EP300 MEOX2 UBA3 HNRNPAB LZTR1 GPANK1 TTF1 NFX1 MAFF CEBPA TDP2 TRPC5 YBX1 E2F4 SALL1 TAF1A RUVBL1 PIAS2 PDLIM1 ZBTB48 KAT7 HOXC13 MXI1 IRX4 POU3F3 MSX2 TARDBP TLX1 NCOR1 NFATC3 FOXF2 UBE2V1 ATF7 LDB1 CCNT2 SQSTM1 ZFPM2 HOXD3 MYT1 TBX3 HES1 FOXL2 GTF2E2 MEN1 GTF3C4 MITF KLF15 SP7 HSF4 BRDT SALL2 TAF15 MYOG DBX2 GFI1 HOXD9 GATA3 IL31RA TCF7L2 CRX PURA BLZF1 ZFP36L2 TADA2A NKX2-1 EZH2 PHTF1 NFAT5 TAF5L PAX4 GATA4 CEBPB CXXC1 SOX10 ATF2 SRSF2 ZSCAN22 DMTF1 KLF12 GCDH MAML3 ZNF473 BAZ1B ASB1 SIX6 ABL1 ATOH1 ELOC SHPRH PRDM16 TBX18 LHX8 NCOR2 ARID3A SUV39H2 HAND1 AHCTF1 TBX20 SMAD1 FOXM1 KCNH8 MED4 OTX2 RUNX2 NRARP FEV SOX7 JARID2 RUVBL2 SAP30BP SOX5 ASB10 TGIF2 RFX2 RFXANK ETS1 HMX1 GATA6 THRB ASH2L POLR2I TCFL5 HOXC8 SIX1 HIVEP2 PSMD9 MPL NR1D1 ANKRD6 ARNT2 TRIM27 MTF2 SIRT1 RBAK SP2 MYCBP HLF TLE5 HOXA1 HAND2 EVX1 BHLHA15 JUN ATF3 LITAF MAFA MIXL1 SEC14L2 SOX6 EHF ABTB1 CITED4 CYLD NACA FOXP4 HOXA2 TEAD2 HOXA5 TBR1 NANOG TSG101 TBX5 MED26 GTF2F2 FOXO4 SRF HEY1 NR1I3 MYT1L BNC1 INSM2 ASB15 SLC26A3 HOXA13 SOX3 PBX1 ST18 HOXD12 SIN3B TFAM SUPT3H CREBZF CLPB ESR2 HOXA10 GCM2 SLC4A10 DMRT2 YAP1 EYA2 TFEB HIC1 SUPT4H1 RFX5 MED6 CERS4 GSC2 ARID4A CERS5 SAP18 FOXB1 ATM TBX19 PPARGC1A CREB3L1 VAX1 YAF2 RARG DCC HEY2 TBX6 RXRA TCF21 HOXC10 MLX UBE2K TAF13 ELF4 HIPK1 NR2C1 TAF1B NFKB2 NR4A2 PBX2 HTR5A BRF1 TRPV6 ECSIT BTG2 SSBP4 MAFK PAX7 IRX5 DNM2 KLF6 ZKSCAN5 SOX21 TRERF1 TAF7 OVOL1 E2F3 TAF10 RARB HOXC12 BARHL1 RBPJL CLIP2 PITX2 STAT5B LMX1A PQBP1 STAT2 ASB8 HNF4A BMAL1 MLLT6 MED13 SOX8 RUNX3 DLX3 MRTFA LBH TBX1 ETV5 HLX ZFP36L1 BACH1 BATF BRWD1 DNMT3L CCNT1 CTBP1 DEK ASB12 VPS72 RFXAP DBP MESP2 LSR PHOX2A TRIM25 RBM14 FOXO1 SMARCA1 NAB1 SMARCD2 ARID1A DDX54 SOX4 SMARCA2 POU3F4 NR4A3 RERE GTF2I NKX3-2 TFB2M ZFP42 DNTTIP1 AEBP2 ELOA HTATIP2 BRF2 IRF9 MBD1 USP49 HOMEZ DMRTA1 IRF2BP1 ASB11 LMX1B CASK PLAG1 FOXJ2 EDF1 PURB DAXX NOTCH1 ELF1 HOXB13 RBM39 TFEC NR1H2 MECOM ARX PRRX2 PUS1 KLF2 DDX20 RCOR1 LHX2 STAT5A MLLT1 FBXW7 ELOB ARID5A SPI1 KLF16 HEYL SSBP2 TFB1M POU4F1 SOX18 TCEA3 HDAC5 ASB6 GCM1 NFE2L1 ALX3 POU3F1 ATN1 HIVEP1 TCF15 ERF NR0B2 FOXP2 HESX1 OLIG2 SNAPC2 AR HNF1A SHANK3 CDK7 IRX3 TCEA2 RORC TAF4 HDAC2 OTP E2F6 TAF12 HDAC8 YEATS4 AIP CASP8AP2 ATF6B GPN1 VGLL1 HELT ISL2 NOBOX SMARCA4 MEF2A FOXL1 NFATC2 ISL1 VAX2 TWIST1 SNAI3 MEF2C DEAF1 GTF2A2 FOXD2
